Paper: PMC3200486
Source: Rummagene, which extracts columns of genes from supplementary tables. Genes are given as human symbols even where the study used another organism, and not in the table's order.

Column: v1.xml-Table_1-CulpritGene
Genes (9): GJA5, KCNA5, KCNE2, KCNJ2, KCNQ1, MYH6, NPPA, NUP155, SCN5A
